Source: Rummagene, which extracts columns of genes from supplementary tables. Genes are given as human symbols even where the study used another organism, and not in the table's order.

Genes (18): AK2, ANKRD20A1, ANKRD36B, CDC27, CFTR, CTBP2, ESRRA, HLA-DRB1, IGSF3, KMT2C, KMT5A, MLH1, MST1, MTCH2, TEKT4, VCF2, WDR89, ZNF717
Column: 12958_2024_Article_1325.nxml-Table_1-Gene_symbol; 12958_2024_1325_MOESM6_ESM.docx-0-gene

Genes (6): AK2, CDC27, CFTR, CTBP2, KMT2C, MTCH2
Column: 12958_2024_1325_MOESM4_ESM.docx-0-Gene; 12958_2024_1325_MOESM7_ESM.docx-0-Gene_with_significant_accumulation_of_SNVs_in_the_OF_population

Paper: PMC11616368
